Paper: PMC12884001 (part 1 of 4)
Source: Rummagene, which extracts columns of genes from supplementary tables. Genes are given as human symbols even where the study used another organism, and not in the table's order.

Column: JEV2-15-e70221-s004.xls-TableS4_Nnet-pRCC_mRNA; JEV2-15-e70221-s004.xls-TableS4_Nnet-Unnamed_2
Genes (194): ADRA2C, TMEM174, CEND1, G6PC1, CHP2, PALLD, MME, DPEP1, MUC13, DAO, FBLN5, CHRNA4, ANOS1, NKD1, ID1, NFASC, FBLN1, PKLR, MEIS1, ADH1B, PYCR1, KCNK15, ZFAT, PLOD3, MCF2, SYT14, RNF186, RNF212B, NPR1, HRG, ANKRD2, ACAT2, ATP2B2, ALB, FOXI2, MMP15, PCK1, ASPDH, ITGB7, GNA14, SRCIN1, TNNT2, DNAJC6, ATP1B2, ACY3, SLC7A7, SLC27A2, SLC6A20, PHKA1, PRODH2, CHRDL1, NT5C1A, PDGFRA, SLC5A12, C2orf72, BCKDHA, GASK1A, CASR, CRISPLD2, PPP1R16B, ARHGAP10, GLYATL1, COL9A2, ENOX1, CLDN19, SLC7A9, NPHS2, GCHFR, ACSF2, GAMT, CALML3, SLC12A1, C1QC, HAO2, PODXL, ABCC2, CXCL12, CRYAA, PC, TSHZ2, FMO2, FAM151A, EMID1, CALB1, RIMS1, SLC16A3, HPD, TMTC1, PKNOX2, NR2F1, HRC, TRIP10, AOX1, A1CF, ASB9, MT1H, CLDN16, SLC30A8, DDN, CYP2B6, DUSP26, PLG, CCDC28B, RBP4, C1QTNF7, TYRP1, FUOM, REN, CLSTN2, RASL11A, KMO, CALCR, RASGRP2, EMCN, PLAT, ACOT7, TCF21, HECW1, MT3, GSTA1, SLC22A8, AGXT, NUDT10, LAMA3, SUSD2, DHDH, CTXN3, HCN2, INMT, NALF2, TREH, SLC13A3, UNCX, SFRP1, CLTRN, UMOD, SLC13A2, F11, SLC22A12, C11orf96, AFM, PSAT1, CYP4F3, CCN2, MKI67, CYP4A11, NUGGC, VIL1, FBP1, SMIM38, LGALS2, GATA6, DDC, SFRP2, PDE10A, SIGLEC6, IDH1, ERICH4, AGTR1, TMEM200C, SLC6A19, ANGPTL3, MEIS2, PCDH15, DISC1, ENPP6, GPT, AGXT2, XPNPEP2, CA8, IRX2, NEGR1, SFXN2, SPAG5, MT1X, SLC34A1, SLC22A7, PIPOX, GSTA2, SAT2, DOK6, ANK2, STON1, UPP2, MATN2, CNTN1, GFRA1, CAMK1G, TRIB3, LIMS2, SLC12A3, CLIC5, RIDA, TRIM6

Column: JEV2-15-e70221-s004.xls-TableS4_Nnet-chRCC_mRNA; JEV2-15-e70221-s004.xls-TableS4_Nnet-Unnamed_10
Genes (207): CTC1, BPHL, GSTM2, G6PC1, TFRC, NGEF, HAGHL, CALB1, AJAP1, TMEM33, CRYAA, VWF, MATN2, SLC6A19, LGALS2, PNPLA7, ANKS4B, SLC25A40, SLC16A9, TRPM3, SLC22A12, KCNJ1, SST, SLC36A2, ASPA, SERPINI1, KLF2, GPD1, TSPAN13, MT1H, SLC23A1, CYP2B6, ASS1, MAB21L3, KIT, DDN, LAD1, FAM107A, FMO1, WNK4, MNMIP1, SYNGR3, TCF21, MACIR, SFRP1, LRATD1, ANGPTL3, F3, HAAO, HRG, ALDH8A1, DAO, CLDN19, KL, SARDH, PSAT1, GLYATL1, PKIA, HPD, FMO3, DCDC2, ANPEP, PAQR7, CALML3, SOSTDC1, TNNT2, ZDHHC23, WFDC2, AFAP1L2, ACE2, CYP4A11, DPEP1, ZFAT, SLC22A6, SLC13A1, MT1G, FMO4, PLG, ID1, FUT6, CFAP43, PLD5, GPR37, ECRG4, SYTL4, NFATC1, KLHL29, SMC4, ALDOB, ADCYAP1, AGMAT, ELF4, SDCBP2, BBOX1, CNTN1, DBF4, BHMT, UGT3A1, SLC12A2, TMEM207, VIL1, TCEAL2, BRI3BP, TFAP2B, SKIDA1, DNAJC12, IRX2, BAALC, DNASE1L3, CASR, AVPR1A, CCDC181, SLC22A8, FMO5, ATR, SEMA3F, PACSIN3, FOXM1, DTX1, DUSP9, MPPE1, DACH1, SLC6A13, ANKRD24, C3orf85, SLC5A10, VSIG2, EGR1, YBEY, FAM151A, MAP2K3, GATM, GLYAT, HECW1, PITPNM2, ATP8A1, TYRP1, PLEK2, NFASC, RBP5, PIPOX, AQP2, CLNK, SMIM32, OR1L8, RBP4, CLDN16, MCM2, IRX1, ZNF100, PABPC4L, CFTR, H3C2, KHK, SCNN1G, SLC12A3, MIOX, PDZK1, PTH1R, PDZK1IP1, MYH8, ACMSD, SGSH, PITPNM3, GAMT, NTRK2, DSG2, DIO1, FTCD, MYOM3, ENPP6, RGS16, DDC, TRIM6, HAO2, NEMP1, SYNGAP1, LRRC19, DOCK10, PCDH9, SLC5A12, SPTB, ABHD3, ASPHD2, PDLIM2, CLSTN2, UPB1, TSPAN5, GFRA1, ZNF385D, IGFBP2, CLIP3, RAB27B, NPC1, ANXA9, CNTNAP5, PKHD1, PKDCC, SPON1, SLC39A5, CLDN4, MMP15, PCK2, CCDC68, TMEM87A, DPYS, XPNPEP2

Column: JEV2-15-e70221-s004.xls-TableS4_Nnet-low-grade_ccRCC_mRNA; JEV2-15-e70221-s004.xls-TableS4_Nnet-Unnamed_18
Genes (408): OAT, PLOD2, ZNF677, GRIK5, ALB, BRK1, NUPR2, PRLR, KRT7, PRKAR2B, WDR72, SINHCAF, TMEM174, ENPP3, KNG1, APOD, PAQR5, ATP6V0D2, PPP1R1B, PAPPA2, PSAT1, SMIM20, TBC1D9, IRX1, SUCLG2, RTL5, MAP9, MRO, FH, MACROD1, VGLL3, BEND7, C7, ANO5, UPP2, ERH, ERICH4, NEDD4, ATP6V1B1, AGMAT, TSPAN1, ATP6V0A4, LMO3, MUC3A, MAPK4, CCN5, RANBP3L, CAMK1G, HEPACAM2, ABRACL, ENOX1, FMO5, C2orf69, GTF2H5, SLC7A7, BAZ1A, RPS6KA6, LMO4, ZNF518B, FAM169A, PLCXD3, ACSS2, CLDN19, PRR15L, FAM229B, ENPP1, TACSTD2, SERPINA1, TTC39A, UQCRFS1, CHL1, BSPRY, IRF6, SCPEP1, COXFA4L2, HECW1, PDHB, PEG3, TEX15, C14orf132, TFCP2L1, MEST, SLC13A3, CES4A, COX7A2L, GPAT3, ADH1B, IPCEF1, AP1M2, SLC22A12, CALB1, DPEP1, ERP27, NEXN, SH3GL2, ABCC3, SLC37A4, SLC13A1, SERPINA5, HPCAL4, PTPN13, ETFRF1, ANAPC13, ABCA8, SNAPC5, ANAPC15, SLC12A3, TMEM101, SLC48A1, SLC36A2, MT1F, HMGB3, WASF3, HEBP1, EPM2A, AQP2, MT1H, MFAP4, SVIP, ECRG4, PID1, MECOM, COPRS, CLCNKB, JHY, VEGFA, GRB14, XPNPEP2, IPO13, CASZ1, SEMA3B, EGLN3, BTBD19, FDXR, FGF9, ATP6V1G3, ATRNL1, PTGDS, TMEM178A, DNASE1L3, HILPDA, THRB, FADS2, PLXDC1, DYNLT3, SLC25A38, NUDT15, APLN, RAB15, SLC6A3, RNF150, GPC3, HOXD8, FOXD1, ANKRD9, UNC13C, DNAH11, RAB11FIP4, SHROOM3, CCDC71L, FBLN5, GGT6, PCSK6, CPE, SLC12A1, RALBP1, TSR2, GNG7, CYS1, MTCH2, CYBRD1, CRYAA, DIO1, IL4R, THSD4, KCNJ1, CLIC5, TBC1D2B, PRR15, PCDH18, SORD, FXYD4, IGF2BP2, ARNT2, PFKFB2, FAM222A, MYL3, FCAMR, MAL2, LDHD, FAM107A, MKKS, BCAS2, KCNJ10, AIF1L, GAS1, EMX1, HIGD1A, PCYT2, TMEM52B, COX20, PALS1, EGF, OSBPL11, SLC34A1, OGDHL, ALDH1A2, CNTLN, GATA3, FLT1, ZNF853, NR1D2, HOXB7, CTXN3, ACP3, FGF7, NEGR1, MINDY1, TMEM116, PPARGC1A, FABP3, WDR90, FECH, FLRT3, SLC16A3, SPCS1, TMA7, ANGPTL3, ID1, FGF1, RWDD1, VASH1, GOT1, TUBB2B, PGD, KCND3, PAK6, SLC7A8, LRPAP1, IRX2, ALDH6A1, FABP1, NR3C2, CDC37L1, DMRT2, SNAI2, NDN, PRICKLE1, FDX1, FMNL3, UBE2D4, KLHL3, TMEM183A, LOX, PCDH9, PIPOX, MICOS10, MYOF, HPGD, FKBP4, PNPLA4, HSPB8, GMPR, LSM1, ESRRB, ANO1, NLGN1, HAVCR1, USP46, ACSF2, TPRG1L, OXCT1, LZTS3, SLC22A6, CD83, APEH, LAD1, ANGPTL4, LYRM2, TMEM213, TSGA10, VAMP7, PLCL1, HOXA7, ASPNAT, UMOD, RALYL, GAS2L3, TRIO, HOXB8, TFAP2B, MAL, FOXI1, MYO5B, WT1, MYCBP, ESM1, MYCN, NAV1, NDUFA1, MORN2, IFT22, ABCA3, CCDC25, CLMP, IYD, EHF, ATP5PB, PROM1, TCF21, FGFR3, VDR, SLFN11, PLXNA4, HOXB9, LTF, PLAT, SCNN1A, RGN, CLDN16, SPRY2, ITPRIP, ATP6V1D, SLC16A1, VTI1A, RIPOR3, SLC25A3, MAGI2, TSPAN6, DPH3, CHDH, ALX1, FBP1, EPB41L4B, INHBB, EPB41L5, UNC5B, DES, ALDH2, AGXT, SLC16A7, DACH1, NUAK2, MT1E, MUC15, POLDIP2, PPP2R2B, CLSTN2, ALDH1B1, GALM, GLYATL1, SLC13A2, PTH1R, SIPA1, SIM2, INMT, FOXO4, PDZRN3, PJA1, ZDHHC2, FBLN1, SOCS2, UQCRH, KLF8, CTNNAL1, PCDHGB7, CD276, PEPD, PINK1, SOSTDC1, ZNF124, RAB25, MT1G, ADH1C, PITPNM3, HOXB6, OBI1, UCHL1, SCD, CPXM1, HAO2, CAB39L, CGN, GPT2, SMTNL2, CHCHD4, CDH5, HOMER1, CCDC178, SPTBN2, AOC3, DUSP9, TAF13, ANGPT1, CHPF, STC2, DEFB1, DYSF, PFN2, COMMD6, ISLR, REEP6, CSDC2, NME6, OMA1, HOXA9, LAMTOR5, ESRRG

Column: JEV2-15-e70221-s004.xls-TableS4_Nnet-high-grade_ccRCC_mRNA; JEV2-15-e70221-s004.xls-TableS4_Nnet-Unnamed_26
Genes (367): ESRRB, CA9, SKA3, SEMA5B, DMRT2, MYL3, ERICH4, PLPPR1, ZNF385D, MARCO, TMEM61, FAM3B, SLC2A12, PGF, ERP27, PARVG, TACSTD2, SLF1, BRCA2, KCNMA1, HOXB5, COL23A1, MARK1, SYNE4, DENND2A, ATP6V0D2, SEMA6D, PTGDS, INHBB, NKG7, IRX1, NOS1, SLC13A3, PARD6A, FAM167A, CD300A, SMIM5, PDK1, PAPPA2, VAT1L, NPHS2, NUDT6, PROM2, SPTSSB, LGI4, ATP6V1G3, CLDN14, PROZ, SOSTDC1, FGF9, CD6, DIRAS1, PRR15L, EZH2, BCAR3, SLAMF8, ZWINT, CA10, DRC11, UNCX, CRACR2A, SHROOM2, PNCK, SCN2A, MPP7, HELZ2, CLCNKA, SLC22A7, BDH1, CHST13, RNF166, FAM169A, NETO2, MPPED2, CD86, ASPDH, MAPK4, CD2, GLRB, PRICKLE1, ETV4, ATP6V1C2, FAXC, SHISA2, CDKN2A, IL10RA, FXYD4, AHNAK2, CREB3L3, CLMB, ANKRD65, DNAH11, TBX19, HOXB4, ZNF98, ELF5, TSGA10, KLHL13, CA8, NAPEPLD, MUC15, SRARP, H3C8, ZNF442, SIM2, COQ3, FANCI, RAB25, MAFB, SETMAR, SLC9A4, TMEM101, TMEM178A, HRH2, ZNF502, IRX2, LIX1, KIF26B, PIK3C2G, RANBP3L, CALB1, GNA14, SOWAHA, ATAD2, BCL2A1, AFM, B4GALNT2, ADTRP, HS6ST2, CDCA2, RFC4, SPTBN2, SPACA9, MYEOV, TMEM213, CECR2, SIAH3, LURAP1, CD3G, CACNA2D3, IGSF6, AP5M1, SLC12A1, TNIP3, TNNT2, FGF2, TYMS, IGSF11, TCEAL2, ASAP3, C5AR1, PRF1, OVOL2, ALS2CL, SLC25A29, APOC1, SMIM10L2B, NSUN7, ANXA3, CKMT2, COXFA4L2, S100A14, NUPR2, HSF4, KLHL6, HRG, ADCY1, PACRG, PTPRE, CD7, BTC, WTIP, FABP7, TUBA3D, SLC14A1, CYRIA, AQP6, C1QL1, CCBE1, HMGCLL1, CAND2, ARL4D, FYB2, ZNF69, FOXI1, TFCP2L1, FRMD7, NNMT, DDN, CHL1, CTSW, SLC47A2, XPNPEP2, SLC36A2, SOX11, WAS, C1orf116, LRRC2, PLA1A, ZNF582, CLDN19, GRIK5, LMO3, C3AR1, ADAMTSL1, ANGPTL1, TRNT1, NDUFAF4, AQP9, CACNB4, RPS6KA6, CRIPTO, H2BC9, ESM1, SLC4A1, H2BC14, GATA3, MT1H, SACK1B, PADI2, ABCC3, MAP3K14, HEPACAM2, FGD2, PLA2G7, TFAP2B, GPC3, BMP5, SIGLEC10, SCARB1, COL4A6, S100A2, HILPDA, DNAJC28, AXIN2, CYP2J2, LSAMP, ERBB4, CAB39L, CD84, VTCN1, DHRS11, STAP1, DUSP15, ADGRV1, EXOSC5, CD36, GPM6B, CCDC181, EGFR, C4orf54, ID1, NT5C1A, SCNN1A, HCK, TENT5B, GRB14, DPEP1, HOXB8, NPY5R, PTPRU, SPAG4, DIRAS2, SLC9A2, SLC26A7, ICA1, PVALB, PPP1R1B, CD48, PRDM16, RASAL3, CDH9, DNASE1L3, MILR1, SPN, SLC46A1, NDST3, INPP5J, EGLN3, NUAK2, SLC25A25, PIP5K1B, WNK3, SLC13A2, C16orf89, BMP6, CORO2B, CTXND1, NAP1L3, ADGRF1, PLA2R1, TUBB2B, TOX3, SSC4D, C2orf15, NPAS3, AMPH, FOLR3, CTHRC1, ABHD17C, ESRP1, GAS1, KIT, CGREF1, SLC36A1, ALX1, TTYH2, ENO2, CP, TCIRG1, LAMA3, QRFPR, SACK1F, ENPP6, DEGS2, NPTX2, C3, BHLHA15, DIRAS3, BSND, RHCG, CES4A, GABRA2, IFI27, CAMKK1, H2BC13, FGR, PRR15, DACH1, CLDN8, CSRNP3, VSNL1, GP2, MKI67, SLC6A3, GRM1, IYD, SYT15, CHODL, NYNRIN, DNASE1, SLC1A3, SDR42E1, SLC38A11, ARHGAP22, ZNF329, MAP6, TBX3, APOL1, PCSK6, TSPAN8, GRHL2, PPIL6, APOB, MYOCOS, PDE8B, TGFBI, IL4I1, DEFB1, CDH3, CD3E, NRK, ENPP3, GDF7, TMPRSS4, CYP2B6, H1-5

Column: JEV2-15-e70221-s004.xls-TableS4_Nnet-ccRCC_mRNA; JEV2-15-e70221-s004.xls-TableS4_Nnet-Unnamed_34
Genes (491): BHLHE41, NRG3, APLN, TJP3, CCDC150, SLC34A1, TUBA3D, PRKAR2B, ESRRG, HCCS, IRAG2, ZNF853, BEX5, SYNC, KCNJ2, NEGR1, GRHL1, INPP5J, UBE2QL1, CA9, H2BC26, ABCA8, ESRP1, LMO3, PTH1R, BDH1, PNCK, UMOD, TMEM178A, RNF152, G6PC1, ELF5, FGD2, LAMP3, PEX11G, MYOCOS, NT5C1A, KLC3, MYEOV, SLC12A1, NNMT, HSF4, SLC13A2, RNF43, EYA4, FOXI1, RNF150, USP44, CREB3L3, GPR27, CXCL9, PPP1R1A, SLC13A3, KRABD3, DNASE1L3, SOWAHA, AQP2, MLKL, MYO3A, PTGS2, NPHS2, C1orf116, MPPED2, VEGFA, IYD, ATP11A, EZH2, PRR15L, NUPR2, UNC13C, SLC22A7, NKD1, SVOPL, ATP6V1G3, S100A2, PAPPA2, FN1, PDE8B, ALDOB, SPAG4, RTL5, TFCP2L1, MAPK4, PLEKHD1, HOXB6, PFKP, PRICKLE1, SLC47A2, SLC5A6, FLT1, TFAP2B, CTDSPL, KLHDC9, SACK1B, GAREM2, B4GALNT2, C8orf88, FAM222A, TMA7, SOX11, PRDM16, CA10, MILR1, DACH1, SCD, H2BC14, TRAF2, CLMB, CFAP221, FBXO41, SLC9A4, CHL1, SIX4, ASPDH, CADM4, SDR42E1, GRIK5, DIAPH2, CTXND1, FMO5, ZNF233, PTCHD4, DNAJC6, KLHL6, MUC15, FAM169A, HCK, FAM167A, DENND1C, TBX3, ARHGAP45, TLCD3A, NKG7, GPRC5A, PARD6A, PRUNE2, SMIM5, CDH3, SCUBE1, GPC3, ADAMTSL1, FOXI2, STC1, GRHL2, SIM2, LSAMP, CCBE1, ATP6V1C2, RALYL, FGG, GDF7, DIRAS1, ACTRT3, IGFBP1, PDE4B, CP, PROC, TMEM207, CGREF1, ZMYND12, PRF1, IGFBP3, MROH6, PIP5K1B, H1-5, FGF9, TRIO, SKA3, NUAK2, ZNF425, RNF166, CACNA2D3, GRM1, ARL4D, MMP19, RASAL3, ZNF620, CAB39L, MCOLN3, SLC36A2, EGLN3, PCDHB16, C3, TNFAIP6, VAT1L, GMIP, ENO2, ESM1, PTPRU, ENPP3, CLEC2D, PTPRE, EGF, HP, SLC25A25, NUDT4, C1QL1, PCP4, PLCL1, MYOZ1, CYS1, SETMAR, DIRAS2, EPN3, TMEM213, MT1G, TENT5B, CLDN19, RHCG, SCARB1, PLA2R1, C4BPA, TENM1, ADH1C, ST3GAL4, RAB11FIP4, IRX2, TNNT2, FABP7, TMEM38A, PLOD2, MYC, CGRRF1, MYL3, ABI3, NUDT7, CALB1, NOS1, HPCAL4, BTC, ADAMTSL4, SNAP25, ZNF582, GAPDH, MISP3, RSPH4A, TGFBI, NPY5R, LOX, COXFA4L2, SLC16A10, CYP2J2, UBC, MPP7, PSAT1, ID1, C4orf54, BSND, CSF3R, INHBB, MRO, HILPDA, PNPLA1, PCDHGA9, HPGD, WT1, FAM78A, GABRA2, APOB, FAM216A, ALB, PGF, CD27, KCNJ1, FANCI, CNTN4, MAP3K14, PAK6, ABCC3, LBP, LGI2, CTF1, DLX5, IL33R, C6orf132, HSPB8, COL23A1, WNK3, XPNPEP2, FGA, SPTBN2, SLC4A1, CA8, ATP6V0D2, ITK, ABCA6, ERBB4, SEMA6D, MARVELD2, TYRO3, HOXB8, IL7, CRACR2A, TFAP2A, ADCY1, PTGDS, ZNF442, CCDC181, SLC36A1, SLC6A3, NPAS3, SPAG1, PARVG, HOXB4, CYP2B6, TMEM101, COL4A1, GNA14, CD86, CGN, APOC1, IRF6, SLC14A1, FYB2, EGFR, ADGRF1, TSGA10, LAD1, CLDN16, SDHAF3, CLU, GRB14, CCND1, AK7, SAA1, NRK, UGT1A4, KLHL13, INSYN1, CLDN8, CLCNKB, VIM, DUSP1, TACSTD2, RGS9BP, NPTX2, TK1, ENOX1, PFKFB4, UNCX, ANKRD65, SPACA9, SLC39A14, RASL11B, FST, CA4, PADI2, CORO2B, ASB9, SLC9B2, SOSTDC1, PLIN2, QRFPR, IL15RA, ANGPTL1, CLNK, RANBP3L, PIK3C2G, ERP27, DUSP10, DIRAS3, APOO, DMRT2, MYCN, CAND2, MTURN, PRMT6, P4HB, DTX1, TUBB2B, SYT9, SERPINA1, PCSK6, ADAMTS10, SUSD4, STAP1, PRR15, SMIM10L2B, ESRRB, HRG, FGR, KRT7, DAO, CSRNP3, H6PD, STC2, PVALB, ST8SIA5, MAGI1, HOXB5, EPB41L4B, LAMA3, UPP2, HPCAL1, SIM1, SIGLEC1, DNAH11, ABHD17C, JAG2, KNG1, CES4A, TCF21, CHP2, HSPB7, EME2, VTCN1, NAP1L3, ABCD1, TCIRG1, ARHGAP22, BCL2A1, SEMA6B, CYTH4, DPEP1, GGT6, CTXN1, GAS1, RIN1, RHEX, PROZ, SSC4D, TEX15, AFM, CTXN3, SYT1, PPM1H, SLC26A7, SLC16A3, FBXO2, HEPACAM2, TCEAL7, ADH1B, FAM246C, SLC5A1, CD36, FAM3B, ANXA4, CRIPTO, HMGCLL1, SLC6A8, GATA3, SYT7, PLA1A, SERPINA5, CD6, NDUFB3, SCN2B, KCTD8, PTP4A3, PALD1, LRATD1, KIT, HRH2, SLC25A5, PROM2, DUSP15, TMEM52B, CD3G, GRM3, ARNT2, RAB25, COQ3, PPP1R1B, ADTRP, NETO2, MT1H, ALX1, COL4A6, SEMA5B, FAXC, PLA2G4A, CCNI2, AMPH, SCNN1A, NEURL3, RPS6KA6, NDUFAF4, JHY, DEFB1, MAL, MAMDC2, ERICH4, SRGAP3, FXYD4, AQP9, LGI4, IRX1, C7, BMP6, CGNL1, MAP6

Column: JEV2-15-e70221-s004.xls-TableS4_Nnet-RCC_mRNA; JEV2-15-e70221-s004.xls-TableS4_Nnet-Unnamed_42
Genes (463): CORO2B, PTPRU, HRH2, DDN, KLHDC7B, ABCA8, HAO2, CD300A, MYOCOS, COL19A1, SAMD15, AHCY, NAGS, DHDH, FGR, SLC12A3, DNAJC12, FGD2, AVPR1B, VSNL1, IGFBP3, MOCOS, KNG1, IGSF11, DLGAP1, ANO3, HSF4, CHRDL1, RALYL, DNASE1L3, FAM43B, SYNPO2, KCNJ10, MSRA, SLC12A1, DDC, ST8SIA4, ZNF804B, SLC13A3, MLEC, CP, HSPB8, PTH1R, TNNI1, ART4, STOX1, ECI2, DACT2, GPNMB, ANOS1, PLXDC1, CRTAC1, CA12, SLC16A3, HCK, PLA2G7, GRM3, PLEK2, NEURL3, GP2, LGALS3, PKNOX2, WT1, PDE7B, VAV1, ACSBG2, CRIPTO, MRGPRF, LRRC43, SRCIN1, RASD2, EGR3, MISP, RASL11B, TNNT2, CAND2, HILPDA, ABAT, EGLN3, SERPINA1, AGTR1, VCAN, TMEM174, DNAJB5, MUC13, ECRG4, COL1A1, PROZ, ST6GALNAC3, ACP3, PNPLA1, SLC47A2, CHRNA4, NT5C1A, ERICH4, MTURN, STON1, CA9, CRYAA, RAB38, CLDN19, OVOL2, PEPD, AQP2, PDZD4, BARX2, AURKA, PGGHG, S100A2, MPP2, PHKA1, CLDN16, SORD, EMID1, DEPDC1B, CD74, MYCN, MUC3A, SLC30A8, PHLDA3, BHMT, MOGAT2, TYRP1, GLYATL1, DPEP1, NELL1, SLC13A2, DTNA, NECAB2, PIPOX, USP44, BFSP1, CHPF, NTN1, LRRTM1, CYP2B6, SLC39A14, ZNF395, NPTX2, EGFR, MT3, NR2F1, TNNC1, TTC36, ALX1, GLOD5, SLC22A12, FAM167A, DUSP4, LGI4, FILIP1L, BSG, CD70, KLK4, TENT5B, PRICKLE1, PKM, CCND1, CXCL12, SLC14A1, ITGA5, SLC4A5, PLD5, APOB, NDST3, HSPB6, FPR1, KLHL6, SFXN2, CYP4F2, SCN2B, ZBTB7C, ELF5, BMP5, GAS1, KIAA1549L, PCK1, HSPA12B, SH3TC2, SLC6A3, HPCAL4, SPACA9, ABCG1, SLC17A4, MUC15, SCARB1, ABCC3, PNMA8B, EBF3, NPHS2, SEMA6B, C3, ESM1, CYP8B1, PRR7, CYP27B1, NXPH2, FERMT1, H6PD, AMPH, CNTN4, SMCO3, SKIDA1, ADAMTSL4, ABCB1, VTCN1, VIM, NPHS1, ANKRD34B, NXPH4, REC8, UMOD, SLC34A3, NKD1, GPX3, AGXT, ACOT12, SPTB, ASS1, APOC1, TMEM207, SLC2A1, TCEAL2, ENO2, HECW1, PLA1A, CNTNAP5, ARHGAP23, LAMA3, SSTR2, FGFR3, SLC2A4, BCAS1, CACNA2D3, NALF2, CDKN3, CTSD, ABLIM2, GMNC, SLC24A3, DUSP9, EML6, ENPP3, LRRIQ3, IRX2, ZMYND12, F3, GPM6B, SCN4B, GLDN, AMDHD1, CLU, FCER1G, CALHM5, TSPAN8, CTSV, ANKRD65, CTXN3, HSPB7, PRKAR2B, REEP6, PDE2A, PLIN2, AGMAT, NUDT11, ATP11A, FRMD1, SLC36A2, CFHR1, DIPK2B, UPP2, AFM, FABP1, CCN1, FAM151A, NAP1L3, CRACD, AXDND1, ALOX5, OLFML1, SRRM3, SLC16A1, BHLHE41, DNAH11, TCF21, PBX1, JAK3, IL33R, PTCHD4, CLUL1, PSAT1, NPY5R, SARDH, CACNA2D2, STC2, LRRC2, LAMA4, NPIPB13, DACT3, SPAG4, CEND1, AKAP3, ALDOB, CYP2J2, NUGGC, RGS22, GPR143, COXFA4L2, NDC80, DAO, PCSK6, DIRAS3, SEMA5B, TRIB3, MKI67, CTHRC1, RNF212B, FLACC1, CCDC181, TCEAL7, PRUNE2, CADM3, POU5F1, RAB27B, CES4A, SLC34A1, ENPP6, PLOD2, FBLN5, HSD11B1, HCN2, PPP1R1A, CLGN, CYSLTR2, HOXB5, CLIC5, TMSB10, FST, HIF3A, PLAAT2, LAMTOR5, PKLR, G6PC1, CGREF1, LRRC14B, P4HB, ADI1, PRODH2, CA4, TK1, TAMALIN, ESRRB, KLHL14, KRABD3, FABP7, HRG, MRO, EAF2, MT1F, SORCS2, ABCA6, MTNR1A, SCD, CALB1, CYP4A22, SMIM32, GATA5, RNASET2, HMGCLL1, ID1, CCDC170, SAA1, SLFN12L, HPD, VEGFA, PTGS1, COL9A2, IL4I1, SUCNR1, TUBA1B, MYL3, TREH, MYBL1, NDRG1, GNA14, RPS19, PADI2, ACTC1, TUBB3, FGF1, PROC, DENND1C, PTGS2, INHBB, XPNPEP2, FANCI, BCL2A1, FN1, PNCK, COL5A3, ALB, SFRP1, SOCS2, TFAP2B, NETO2, MT1H, MAP1B, ENOX1, SLC38A1, ESYT3, ANO4, PLCL1, MYEOV, KCNK15, MRAP2, CHP2, PTGDS, SLC6A8, HK2, SOSTDC1, CECR2, CALML3, COL4A5, CARD16, IRX1, PAQR4, FGG, PYCR1, H2BC14, ELMO1, GYG2, C8orf88, MT1G, COL23A1, AXIN2, DUSP26, GAPDH, PPP1R1B, TEX15, SEMA3F, AHNAK2, HAVCR1, KLRD1, NNMT, SAT2, ANXA2, UNCX, COL4A1, GJA5, HTR2B, NEGR1, SLC22A7, SYN3, C7, TGFBI, GSTM3, EZH2, ADH1B, DTX1, CCDC178, TUBA3D, PCDH15, TNFAIP6
